Paper: PMC4648593
Gene lists read by software from the paper's tables and supplementary files (Rummagene). Names were converted to human gene symbols, whatever the organism studied; row order is not kept.

Column: ott-8-3323.nxml--Additional_GA
Caption: involved PIK3CA, GATA3, cyclin D1, fibroblast growth factors, and fibroblast growth factor receptor 1 (**Table 3**)  Distribution of additional genomic alterations (GAs) with frequency ≥2TET2ZNF703ARID1ABRCA2FANCATP53ZNF217CDH1MDM4MYC
Genes (10): CCND1, FGF19, FGF3, FGF4, FGFR1, GATA3, IKBKE, KAT6A, PIK3CA, PTEN

Column: ott-8-3323.nxml--Additional_GA_1
Genes (10): ARID1A, BRCA2, CDH1, FANCA, MDM4, MYC, TET2, TP53, ZNF217, ZNF703
